Paper: PMC6681096
Source: Rummagene, which extracts columns of genes from supplementary tables. Genes are given as human symbols even where the study used another organism, and not in the table's order.

Column: molecules-24-02617.nxml--Isolate
Caption: growth. Ten out of 14 isolated strains could grow and survive on the agar (**Table 1**)  Microorganisms screened using Bushnell and Haas agarHIP1HIP2HIP3HIO1HIP4HIP5HIP6HIS1HIS2HIS3
Genes (6): CBS, HAP1, HIP1, HTN3, PSMD8, UBE2K
